Paper: PMC11737674
Gene lists read by software from the paper's tables and supplementary files (Rummagene). Names were converted to human gene symbols, whatever the organism studied; row order is not kept.

Column: pone.0317364.s003.docx-0-Gene_Symbol
Genes (137): HDAC1, RPS6KA6, NANOG, EWSR1, SLC13A3, MMP9, RBP2, WNT2, PTTG1, WNT16, NEK6, MAP4K1, RUVBL2, ABI3, ADCK5, TXNIP, BTG3, FXR1, BHLHE40, HK3, MAST1, HRAS, ETS2, SNAI1, RB1, MVK, EPHA3, FOXO3, NR2E1, MDH1, SIN3B, MYLK, G6PD, SOD1, VEGFA, NEK1, CAV1, ARPC1B, MCRS1, ATM, CDK1, RUNX1, AGT, BAG3, MAPK12, MAPK14, ASPH, FOS, GKN1, USP1, IFNG, AKR1B1, TYK2, BMI1, CAVIN1, BLVRA, RAF1, RAD21, HMGB1, HEPACAM, MXD4, ATF7IP, NFE2L2, SMARCB1, PSMD14, ACLY, SIK1, MATK, BRD7, RNASEL, CBX7, NEK4, AURKA, IGFBP1, MAP3K7, ETS1, SIX1, SLC16A7, SERPINE1, SFN, NADK, MAP2K7, SMG1, AAK1, RSL1D1, BCL6, FASTK, FBXO31, AXL, SENP1, HJURP, SMURF2, HIVEP1, HSPA5, SIRT6, SIRT1, UBTD1, MAPKAPK5, MCL1, GATA4, NOTCH3, VENTX, MYC, MORC3, EZH2, SENP7, ID4, HDAC4, MAP3K6, SENP2, SGK1, NOX4, HSPB2, GNG11, MECP2, FOXM1, NDRG1, AKT1, ID1, ALOX15B, CCND1, SELENOH, BRAF, SMARCA4, AR, GLB1, CBX8, BRCA1, SOCS1, MOB3A, ERRFI1, BLK, ASF1A, RBX1, GAPDH, GRK6, NINJ1

Column: pone.0317364.s003.docx-0-Gene_Symbol_1
Genes (138): TPR, PIM1, CEBPB, DHX9, LIMK1, LEO1, ITGB4, CDK4, CDKN1C, CXCL1, CSNK2A1, ITPK1, SP1, CKB, CDK2AP1, ENDOG, TFAP4, ING1, NUAK1, CCN1, ZFP36, IGFBP6, SORBS2, DHCR24, KDM5B, PRKCD, PNPT1, SUPT5H, XAF1, PEBP1, SOX2, CDK6, TMSB4X, STK32C, MAGOH, PRMT6, PPM1D, ITSN2, PKM, ITPKB, TP63, DGCR8, MAGOHB, E2F1, SOX5, CDK18, SREBF1, TLR3, SPOP, EHF, CHEK1, YAP1, CTNNAL1, WT1, PRPF19, SRC, PROX1, DEK, WWP1, IGFBP3, CDKN1B, PDIK1L, ING2, PEX19, CPEB1, OTX2, PBRM1, PIAS4, P3H1, MAGEA2, TP53, SYK, TGFB1I1, IRF5, TRPM8, POT1, PCGF2, YPEL3, DLX2, IL1A, STK40, PDZD2, KSR2, PPM1B, CDKN2A, TXN, KL, PAK4, PATZ1, CDKN1A, IRF3, MAP2K3, DDB2, SRSF1, MAP2K2, MAP2K1, WRN, CIP2A, STAT5B, POU5F1, PMVK, TNFSF13, TNFSF15, PDCD10, DUSP3, CSNK1A1, DPY30, ZMAT3, LATS1, PIK3R5, KCNJ12, TBX2, LIMA1, PRKCH, CDKN2B, MAP2K6, KDM4A, CXCL8, PSMB5, TERF2, SPIN1, IGFBP5, PML, CDKN2AIP, TACC3, CENPA, PLA2R1, TERT, IRF7, LGALS3, PIK3C2A, TFDP1, NTN4, TOP1, PDPK1, TRIM28, MAD2L1, DUSP16

Column: pone.0317364.s004.docx-0-Gene_Symbol
Genes (29): TNFSF13, DDB2, MAP2K7, AURKA, CDK1, SLC16A7, SNAI1, BLVRA, MVK, MATK, TLR3, SRC, DUSP3, ITGB4, SOX5, SP1, NEK4, SMARCA4, SIN3B, SPIN1, SOX2, ASPH, DHX9, AR, ASF1A, CCN1, SYK, CBX8, SGK1
